Gene lists read by software from the paper's tables and supplementary files (Rummagene). Names were converted to human gene symbols, whatever the organism studied; row order is not kept.

Genes (39): ACLY, AHCYL1, APLP2, ARL6IP1, ATP1A1, ATP2A2, BRINP3, BSG, CBS, CRMP1, DCTN2, DECR1, ESRRG, HNRNPDL, ILKAP, MAT2A, MEST, MTHFD1L, OSBPL5, PFKM, PLD3, PPP1R16A, PPP1R7, PTCD3, RHOBTB3, RPS3A, RSU1, SCRN1, SF3B3, STXBP1, SUN2, TIMMDC1, TJP2, TMCC2, TRAP1, TUBB2A, UBA1, VMP1, ZNF302
Column: v1.xml-Table_1-Gene

Paper: PMC2647816
